Paper: PMC4358957
Source: Rummagene, which extracts columns of genes from supplementary tables. Genes are given as human symbols even where the study used another organism, and not in the table's order.

Column: pone.0122509.s003.xlsx-Complete_list-Unnamed_2
Caption: during the enrichment test. By doing so, we derived 902 miRNA-pathway connections in total (**S2 Table**)  Complete list of miRNA-function associations and predicted miRNA targets in the gene sets.(XLSX)  Click here for additional data file
Genes (983): KCTD10, MORF4L1, CBL, USP25, UBE2I, ULK1, TFAM, SNX4, GNAQ, RGS4, NF1, CDK4, MAP3K11, AKAP10, JAK2, CEBPB, EIF4A2, RAB4A, ITGAM, AXIN1, SHC1, CAST, PFKFB2, SIRT1, ABL2, PPP1R12C, ADD1, HADH, SNCA, HDAC9, SFRP1, TAB1, IKBKB, PKN2, MAX, JUN, MAML3, CACNA1G, GNAO1, SNX1, AHNAK, STK4, UBE3A, MAPK10, TNFSF10, KRAS, CAV3, CDS1, CTF1, TRADD, MKNK1, PPP1CB, FN1, CDH5, IL15, MEF2C, ELK1, YAP1, ACSL4, ITGAV, EI24, PBX2, NFAT5, RGS3, ITPR3, EFNA1, PIP4K2B, PPP3R1, RRAS, XIAP, PSMA1, ATF6B, ARRB1, WDR1, LPL, DBN1, HNRNPA2B1, PRKAR1A, NFYC, NFKB1, CASP3, TUBB2A, SMAD5, LAMC1, UBR5, CDK2, VHL, SP3, DUSP6, PBX1, TFRC, WNT5B, BDNF, TLN1, FNDC3A, NAMPT, TBX3, LIMK2, CCR5, GCK, SLC8A1, JAG1, TAOK1, GNA13, SGK3, TLN2, PKD1, PTBP2, PIK3CD, ATXN10, KCNJ12, PPP2R2A, SMARCA4, PRICKLE2, LMTK2, SMURF1, CSNK2A1, EIF2B2, EPHB3, CHD8, PIK3R4, FGFR1, BAMBI, PTPRF, GRK2, CUL2, RBBP7, CDH2, ETS1, FZD7, HEXIM1, PIK3R1, GSK3B, PDE7B, VEZF1, PFKFB4, TGIF1, EFEMP1, TOB2, XPO1, IRAK1, BTG2, SMARCA5, AKT1, ARHGAP35, GIT2, HNRNPU, COX11, KAT2B, INPP5D, BCL2L11, VAV3, KLF10, SAR1A, ETS2, SRC, RAB5A, PRKAR2A, NUCLEOLIN, PLA2G4A, FZD6, RGS2, PSMB2, GFER, ATP1A1, NPTN, MAP3K10, MCM3, PPP1R3A, PDP1, ITGB3, ARHGEF7, IQGAP1, SPOP, CXCL14, SERPINE1, UBE2B, CACNA2D2, EFNB1, SLC9A6, LRP6, AKAP1, SMARCA2, GNG5, DDIT4, PLCE1, CACNA1H, PLCB1, GNB2, ROCK2, PDK1, MTPN, NEDD4, ATM, UBE2K, TNFSF12, NET1, UBC, ACVR2A, PRKAG2, KLHL20, CARD10, ARHGEF6, HIF1A, NAB1, THRB, NEDD4L, AKT3, CDKN1A, UBR1, ITGA8, SUMO3, PPP2R5B, CALM2, MAPK9, PRKAA1, CAV2, FBN1, ACVR1, STAT5B, HUWE1, NOTCH2, SRSF9, CAMK1, FGF12, HNRNPH1, GIT1, ADRB1, PPP2R5A, UBE2F, PPARG, PTGER4, USP33, MAPK4, ECE1, FNDC1, PAK6, RPA2, ZFPM2, EIF1, MAPK11, GNG2, DVL1, YWHAB, ARF4, STAT2, PTPRJ, CCNE1, PLXND1, AKAP7, TCF12, FBN2, IRF2, RGS6, PIK3C2A, SLA, MYO1C, PFN2, TRAF6, GADD45A, CXADR, ACTN4, USP48, TIAM1, JUND, PIP4K2A, TLR4, BECN1, RBX1, MYH10, MCL1, USP14, GATA2, RB1CC1, UBE2Q1, TCF20, ITGA9, RACGAP1, PSMD7, MAPT, POSTN, TRAP1, PPP1R3B, MSN, ADRB2, COL5A1, UBE2N, INSR, SPRY1, VAV2, USP32, SOCS2, ARAF, UBE2R2, PAK1, COL5A3, PPP2R1A, PTK2B, GZMB, HIP1, CREB1, SCN5A, GRB10, RBL1, HDAC4, FUBP1, FREM2, CUL1, PPP2R5C, PIP4K2C, COL4A1, MED1, IL10RA, ADCY6, RAC1, PLEC, HNRNPD, ELOC, ID2, PDE4B, SRSF5, TSC1, PNPLA6, NFYA, STAT1, PSIP1, MNT, CUL4B, FLNA, UBE2A, SLC2A1, THBS1, CACNB2, WEE1, PITPNA, SLC27A1, AK2, PTK2, SMARCD1, KCTD13, BMPR2, FBXW11, SHC2, NOLC1, SDC2, EPHA4, RHEB, SPRY2, CCND1, SEMA4B, CAMK2G, CCND3, PRKCA, ARHGEF2, BCL2L1, IGF1, CDC14B, USP12, GAB1, TRIP10, SP4, ABI2, RAPGEF1, CASP7, COL14A1, KIT, SGCD, NUP153, PTPN1, KIF3A, TOB1, ATF2, RALA, CREM, YWHAZ, YWHAQ, THBS2, PKNOX1, MAPK6, NRF1, MRAS, CRKL, SMARCC2, RND3, DLL1, ADRA1D, PAK2, PFKFB3, ERAP1, ATP7A, ITGB4, ITGA5, USP47, RYK, TCF7L2, TJP1, PPP1R1B, SOCS6, IRF1, UBE2D3, UBE2E3, NONO, PPARA, ADAM10, PALM2AKAP2, UBE2O, COL1A2, BMP6, PTGIR, PPP2R5E, GNAI2, MYD88, MAPK14, WNK1, USP8, ORC4, ITGA6, ATF3, CAMK2D, RPS6KA1, ACOX3, AP2B1, PIM1, DDX1, CALM3, APPL1, HMGCR, PPP1R2, HSPA4, EGFR, FLT1, ADD3, DDR1, IL6ST, MAP3K1, RASSF1, MAP2K3, HGS, PDGFRA, HNRNPK, HOPX, HDAC7, NT5E, PLAT, RPS6KA2, PNKD, SMAD4, IQGAP2, TNC, SMARCD2, DTX4, IL13RA1, TRIP12, DCP1A, DDIT3, NCK2, PYGO2, NTN1, RUNX1, CEBPG, PPP2R1B, CYFIP2, KPNA1, ACSL1, POU6F1, INPPL1, WASL, MFN2, DLL4, PDK2, BMPR1A, ACADSB, UBE2J1, CAPN2, DET1, MYH9, ATF1, PPP1R3F, MAP4K5, PLCD1, SOX9, USP42, RPS6KA4, ATF6, ERBIN, SNX2, ZFYVE16, TNK2, CXCL12, PTK7, BNIP3L, CD8A, EPHA2, CNTFR, GATA6, FZD4, EDNRB, CBLB, TEAD1, UBE3C, CTCF, ACTB, ZEB2, TRIM37, MTOR, CFL2, ESRRA, PDGFRB, E2F1, ROCK1, ITGB1, RALBP1, PPP3CA, VEGFA, AKAP6, DUSP8, FOS, RASA1, BBC3, AKAP13, IFNAR2, NR2F2, EIF2S2, KCTD3, NCOA1, PPP2CA, MAP3K7, ABCC9, ADCY7, BTG1, PKD2, TBC1D8, IKBKG, STAT3, HAND2, SMAD2, ARHGEF9, CSNK1G2, RGS10, RTN4, SOCS5, ANK3, SUCLA2, IQGAP3, PPP1R8, TGFBR2, EGR2, DYRK1A, EP300, TRIO, CUL4A, SOCS3, CCND2, CORIN, TAB2, ALDH3A2, CDK7, PPM1D, COL4A5, CRK, SKI, CX3CR1, ARRB2, TLK1, WASF2, HBEGF, NUMBL, HLTF, NGF, PARP1, PRKCI, IGF1R, KPNB1, HNRNPA1, NCK1, CDC27, ATXN7, CSRP3, YWHAE, TNFRSF1A, IL1R1, MGRN1, SGK1, PRKAB2, PDK4, IL21R, SRSF6, TNIP1, TIMP3, PRKCD, ARPC5, SUCLG2, ELK3, GNAI1, CDC25A, YWHAG, VCL, PRKACA, TLE3, VASP, FGD1, PPM1L, SORBS1, MSX1, RALGDS, LIFR, SPARC, MEIS1, RAP1A, TOLLIP, NRAS, DAG1, PPP1R7, H3-3B, DUSP10, SP1, PRKG1, PARVB, MINK1, STAT5A, STAM2, PKIA, SMAD6, TBC1D4, ITPR1, RHOC, GHR, SOS1, AXL, RHOA, BAK1, TCF4, COL12A1, DICER1, CANX, UBA3, DUSP4, VAMP2, UBE2H, MAP3K2, HERC2, EDNRA, FSTL1, ARHGEF15, FRS2, HADHB, MAPK7, IDH2, PRKAG1, BIRC2, AKAP12, ADAM19, PPP1R9A, NRP2, ARPC1A, HMGN1, EPAS1, IPO5, TEK, COL4A4, FGF1, GDF10, FGF18, VEGFB, NFYB, NCSTN, DLC1, EIF4E, COL5A2, BNIP3, LYN, ACVR1B, NR3C1, MAP3K4, DUSP1, CSNK1G1, USP38, APLN, MAP4K4, ZEB1, UBP1, USP3, GJA1, EFNB2, PPP1R3D, TIMP2, CEBPA, COL15A1, PAPOLA, EIF5, MAP2K6, TMOD1, ARID1A, RBPJ, ARHGEF3, MAML1, APC, CALCRL, KCNJ5, RHOB, MEF2A, EPHB4, PDGFC, HADHA, CSF1R, FNTA, TBX2, CSF1, SRPK2, RAF1, BTRC, EIF4EBP2, RAPGEF2, IFT52, FKBP1A, F3, USP7, DAB2, RPS6KA5, KDR, DCN, HHEX, TNFRSF12A, RXRA, DAP, GUCY1B1, MAPK1, PPP1CA, ASPH, KCTD1, CLCN7, EDN1, FGFR3, RRAS2, KCNJ2, PPP3CB, COL18A1, S1PR3, LNPEP, ELN, APAF1, ADCY1, ARF6, MAPK12, ACTA1, CITED2, RPS6KB1, IGFBP3, IGF2R, OGN, CDC23, DAAM1, CREB5, PIK3R3, ANGPTL2, KCTD12, PRKD1, FAS, PHKB, PPP1R11, EXOC8, MAP4K3, PARVA, E2F3, PRKCH, TNFRSF21, PTPA, AHR, NCBP2, TGFB3, PAIP2, KCTD9, SLC9A1, MYLK, RBL2, CD44, SOCS1, NOTCH1, PFKM, CD4, TGFB2, UBTF, IRS1, KLF6, SH3BGRL, CDH11, FGF13, SESN1, EFEMP2, VDAC3, NCOR2, HDGF, CSNK1E, ANXA2, ARHGAP5, CAB39, C1GALT1, TMSB4X, CYTH3, ID3, CACNB3, COL3A1, PLA2G6, MEF2D, TRIM63, MDM2, ADM, ALDH1A2, GNB4, ADAM17, PBRM1, SLC6A8, NR3C2, KCNJ3, CAV1, CALM1, MAP2K1, JAK1, MAPK3, GYS1, PPP2CB, PPM1A, CXCR4, ACTN1, PRKCB, MAP3K12, IGF2, PXN, CD47, MKNK2, NFATC3, SLC2A4, SYVN1, TMPO, BCL2, CLIC4, SMAD1, CACNA2D1, UBE2D2, UBE2W, ITGA1, CELF2, TGFBR3, COL4A2, RGS5, FURIN, EIF4G2, GNB5, FLNC, PDGFA, CCNG2, GDF6, ARHGEF10, UBE2L3, SMOC2, PRPF40A, MAP3K5, DMD, LAMC2, PPM1B, SMAD3, PPP1R9B, F2R, UBE4A, CCN2, HSPB2, PLPP3, RAP1B, PPARGC1A, ANK2, IRAK2, FGD3, WNT5A, HNRNPR, PTBP1, RCAN1, NCOA6, ASAP1, RNGTT, SRI, CTNNB1, PLAU, RASA3, CAPN7, PAK4, ABI1, PPP2R5D, PTEN, FRZB, RCAN2, DGKZ, GRB2, ITCH, UBE2G1, MAP3K3, PPP1R13B, PRKCQ, RIPK1, SRL, EIF4B, ETF1, PTPRC, GNG12, PRKACB, MAP3K14, GNB1, CHUK, MAP2K4, UBA2, YWHAH, ENPEP, EHD1, LTBP1, CASP2, ANGPT1, CDC42, ATXN1, STK3, SRSF1, TGFBR1, SRF, CCN1, CLIC5, CDK6, CLCN3, PPM1G, ITGA11, FOXO1, SMAD7, PDPK1, ACTA2, SEMA3C, LIMK1, AKAP8, CDKN1B, MAP2K7, SMARCC1, SLC7A1, NLK, AKT2, PSMD3, PPP1R10, COL1A1, CTBP2, SHOC2, S1PR1, SPRED2, TPM1, CNOT7, WIF1, SH3RF1, BAIAP2, SHISA5, SRSF3, RB1, HNRNPM, BIRC6, TCF15, MEOX2, CD40, H3-3A, PTPN12, RALB, MAPKAPK2, ARHGEF11, DUSP16, LMNB1, VEGFC, SLC2A12, GATA4, BCL2L2, CSNK1G3, ULK2, ARHGEF12, RELB, PDE3A, CSNK1D, UBE2D1, KCNK3, GNAI3, GNA12, COP1, USP46
